Paper: PMC11631769 (part 1 of 7)
Gene lists read by software from the paper's tables and supplementary files (Rummagene). Names were converted to human gene symbols, whatever the organism studied; row order is not kept.

Column: 41588_2024_1999_MOESM4_ESM.xlsx-Suppl_Table_5-P9D_all-Unnamed_3
Genes (524): RABEP1 ANKRD17 KPNB1 NCOR1 SERPINE1 LAPTM4B AUTS2 FER SUZ12 CHRM3 PDZD8 AMOTL1 CHST12 GPHN LGALS2 CORO1B IMMP2L ZBTB16 MSI2 GDAP2 GAPDH PTPN14 HSPG2 ADIPOR2 SLC25A11 IL7 CALCOCO2 FAM222B EGR2 PCBP1 TMEM107 SLC2A5 REPS1 TRDMT1 FADS2 DDX52 MTSS1 SDCCAG8 TRPV2 NCF4 MED12L MBNL1 FCN1 MAPK8 GGA1 PSMA7 TBC1D5 ADGRL3 METTL16 ARRB2 CTDNEP1 VCAN IGFBP2 BASP1 CNTNAP2 TTC39C EID1 TBC1D9 NIPSNAP3A ZFY DUSP14 SERBP1 CYTL1 CBFA2T3 ACSF3 TLE4 ITPA CALM3 SPAG7 PYROXD1 SYNRG CDK12 IGF1R RNF167 HNRNPLL COL4A5 RESF1 B3GNT5 AGO3 RAB34 UTP6 ZSWIM7 PSMB10 CWC25 C12orf57 MAP3K4 TENT4A GLIPR2 EGLN1 HMGB1 NDEL1 EIF5A BLTP2 CDH9 DRG2 EVI2B RGS10 CAVIN1 HOMER3 DCXR NAA38 TSR1 AHCYL2 NOL7 TTC19 AR ASGR1 IRF8 TFEC LIMA1 MAN1A1 CAST HLA-DQA1 PTEN IPO9 KSR1 ANKS1A FNDC3B RPA1 ZNF440 CPD LEPR FOSB USP22 ATF3 RIPOR2 SESTD1 SETD2 SPNS3 POLR2A ANKFY1 NDUFA13 ACAP1 PITPNA CISD3 SMCO4 ST6GAL1 GNG2 STAG2 AZI2 LMBR1 AGTRAP THEM4 PER1 ZNF704 MYO1E MAP3K3 RNF220 DPH3 PRPF8 AGAP1 LYZ AATF NF1 ZFHX3 CPEB2 COX10 FUT8 GALNTL6 ELP5 SEMA4A PKIG SPNS2 KDM6B GALNT18 WWC2 TCIRG1 PAFAH1B1 HDAC4 KCNQ5 BACC1 ERG NUP88 ANP32B YBX3 PLIN3 CENPX SNED1 VAMP2 NPTX2 EIF4A1 HSPB1 YWHAE PHACTR4 RNF168 RFFL NR6A1 SPATA6 ADAM15 EIF4G2 TOM1L2 CD79B RRP12 DOCK8 TRAPPC1 CYRIA POLDIP2 TAOK1 SUPT6H EIF4EBP1 ARID1B DHRSX GOSR1 SPECC1 EAF2 ATP9B NLK SLC25A37 YPEL5 EMC6 RAI1 XAF1 SSH2 ZNF207 TULP4 GUK1 TWIST1 NFX1 P2RX1 CHST11 EPB41L2 NT5C3A SNX14 TXNDC17 ALKBH5 ATPAF2 SYTL3 IDH3G CCL3L1 UBB CSF2RB GFOD1 TMIGD2 PSMB3 CLEC11A CDKN2A PDHB RAPGEF2 TUFM STAB1 ANGPT1 MPRIP TRAF4 PPARG HMGA2 MAML3 PSMB6 HBG2 MAP2K4 SIMC1 COPS3 TIMM22 TVP23C RHOT1 NRROS SDF2 CLEC10A MED11 LRMDA TSHZ3 PPP6R3 SETD3 LPAR1 PTPRE AKT3 QTGAL SASH1 AKAP10 PIK3R5 CD68 FLOT2 MBD5 SLC43A2 JAZF1 DHRS7B RGS18 CHD3 TMEM256 TBC1D1 FCER1G ARMH1 IL27RA MTF2 ARGLU1 CCDC171 PDGFC CYTH3 FAM171B RAB31 MLXIP TNFSF13 GSTO1 NUFIP2 GLOD4 BTK RANGRF CALN1 KLF9 NSRP1 PRKD3 FLII SCO1 MRPL51 DPYSL2 CTBP2 ERAL1 LRBA GCLC GGNBP2 DCTN6 TFDP2 AK4 PRAG1 RNPEP PSMD11 GRIA4 MIEN1 EIF3H PALLD CHKA NUDT1 ABCC4 SH3BP4 BLVRB FKBP4 EGR3 ELF1 ACADVL SLC22A15 ZMYND8 CFAP298 MPDU1 IFITM1 C1QBP MLLT10 DCAF10 ZNHIT3 UBE2G1 APP TAF15 RNF38 NKAIN2 DOCK1 RPL23A PREPL LGALS9 MYO1D SCIMP PNRC1 STXBP2 SIK3 C1orf21 KIAA1958 VAV3 MACROH2A1 RPS27 RFLNB CRLF3 ARHGAP32 ANKMY1 FUS ASAP2 MARK4 TPI1 RPL19 LHFPL6 PLBD1 MAP3K5 H2AJ CRPPA TUBB6 MBOAT2 CRHBP PTMA SYNGR1 ATP2A3 VPS53 FADS1 GNG10 LSAMP CALCRL MYO18A TVP23B PFN1 ZZEF1 COMMD8 TBC1D4 RAP1GAP2 CFP MYO19 ITGAE ZNF462 MT-CO1 JAM3 DLG4 RFX2 ARHGEF12 FMNL2 PEMT TFRC ATP11C NUP153 ASGR2 FGD5 TOP3A RBM47 RNASEK POLE3 TLE1 EMILIN2 EIF4G3 ARHGAP15 RECQL RASSF8 COTL1 CALU MDK CCL4 LONRF3 LILRA5 ETHE1 IFT20 CMAS TIPARP GABARAP ELMO1 EMP1 PARP8 INPP5D WWOX CARHSP1 SAT2 TET3 PHF12 STX8 RPAIN AP2B1 ADGRE5 MRPL20 KCNQ1 IRAK3 CHCHD10 MCTP2 GPS2 SAMHD1 THRB RRAS2 VASP PDS5B ANPEP WSB1 BICC1 FBXW7 ZFAND3 NCOA3 GAS7 NPW PPP3R1 LDHB ACACA CD33 NEDD4L PHLDA1 TUT4 RNASEH2C MED31 FBXL20 CCL3 ARHGAP10 ST7 HIPK1 SMG6 LRRC75A MED1 PRAM1 FAM169A DPYSL3 MS4A7 CD36 WHRN PYCARD ATXN2 ST6GALNAC3 RPL23 FOXJ3 GTF2A2 FNDC3A PIGS SDK2 CMTM8 ATP6V0A1 KIF1B PLCG2 CRK SELL PELP1 MAP2K3 RGL1 CHD7 ENOX1 MEIS1 ABR UBE2E2 TMEM11 GALNT11 PRPSAP2 SELENOP LRRC8C TNFSF13B ZNRF3 SRPK2 BMP2K DSTN RPL26 IL1B NFIC SDHC ASH1L ARHGDIB NCBP3 ATP5MC3 TRIO EGR1 TM7SF3

Column: 41588_2024_1999_MOESM4_ESM.xlsx-Suppl_Table_5-HIAML47_all-Unnamed_3
Genes (1478): IQCB1 CEP43 KMT2A ZNF595 EHBP1 SKA3 PIK3AP1 RELB TRAFD1 EIF4E RPL23 FANCD2 LDLR GGCT SLAIN1 AGGF1 TBC1D22B PRKD3 NOTCH1 GNPTAB ITCH SCMH1 CRYGD OXLD1 STON2 PPP1CC FANCC TPMT GPR141 SENP7 PRKAR2B ITM2C INPP4B KLHL6 CXCL8 ABCC1 CHIC1 UBA6 NUP88 SRP9 KLHL18 NR6A1 FAM177A1 PLD1 TNFSF10 RDX GSTP1 MYADM KIAA1328 CACNA2D1 TMEM14C RNF141 RBMS2 ZNF618 CCSER1 SVIL INTS12 BAALC SLF2 OSTC ARIH1 BICD2 BIRC3 LMNA RBPMS MDK SLC24A3 CLIC1 FNDC3B CFH CD96 CPXM1 SBF2 SPPL3 ZNF148 LMAN1 THRB CNOT2 GLS RCOR1 PDAP1 BROX DEPDC1B BTN3A2 CAMLG PHF14 INSIG2 DNA2 SRSF4 CFAP69 FAM111B CDC73 ZNF655 IMP3 CTNNA1 MIS18A HLA-DPA1 HLA-DPB1 LYZ COMMD2 SMAD4 ABCB1 RUSF1 CHD9 TPR MTSS1 ABI2 HLA-DMB STAT5A ATP13A3 TVP23A CPNE8 MYCN TALDO1 RXFP1 ZMYND8 EIF1AX GUCY1B1 CDCA4 ATP6V1H CYP51A1 MS4A3 ANKAR CIITA ARMCX1 FLNB LETMD1 GNG11 CMAS RGS19 ICAM1 HSP90AA1 UBASH3B B3GNT2 COXFA4 PLAAT4 HLA-DQA1 FRMD4B PLP2 SYTL4 TMEM91 HLA-DRA PDE3A WHR1 RAB13 IGF2R LMO2 PDE1C OPA1 CASS4 CTNNA3 FOXO1 ZNF718 ZNG1E ST8SIA6 GSAP FAM171B SH3D19 YWHAZ CPA6 CRHBP MCM7 CENPK NASP PNKD SREK1 BRPF3 THUMPD2 CLEC2D CDKL1 PPP2R2A JCHAIN KHDRBS2 TNFRSF14 RRM1 STUB1 SNCA PARP11 NUSAP1 RGS12 BCKDHA PTPN14 ZFAND4 ARRDC2 ARMH1 CARD11 CHCHD10 KIF11 HDX OGFRL1 BLVRB ARHGEF40 BEND7 USP10 CHEK1 UBTF SHCBP1 RFC4 TAFA2 BIRC2 SDCCAG8 INO80 DCTN4 MCUB PLAG1 VAV1 HIPK2 PDZD2 HMBOX1 PRKAB2 NUCKS1 TIPE1 LRP6 PAK1 RELL1 ANPEP PPP2CB DUSP22 SOX4 GTF2E2 ELOVL7 CHRM3 PRH1 LRRCC1 PLCB4 EFCAB13 NEDD9 CAVIN1 SCAI DNM3 EID1 HLA-DRB5 TJP2 FAM168A ARMCX6 GCFC2 AZU1 HSP90AB1 FREM1 CCDC6 DCTPP1 CIT PDK3 SPINK2 NDUFB9 MRPL49 PRKG2 PPP2R5E PRRC2A RPA3 LSM4 SUPT3H SAMD3 KCNMB4 SASH3 YEATS4 HOXB5 ADAM28 CAPNS1 ANAPC13 MPV17 MTRF1L STAT3 SRSF9 NPM2 MMD CSNK1D SLITRK5 LMTK2 CTNNAL1 NUDT3 RASSF9 RPIA HMGB1 TRIM22 UBE2E2 FKBP4 TBC1D15 CEP95 TYMS SDSL IFI16 HERC5 E2F8 CD109 C3AR1 MPP7 PLEKHA2 HSD17B10 WASHC4 MPO LYSMD2 RAD51AP1 PHTF2 ARL6IP5 CENPP MTMR9 WASHC3 MICU1 ZNF141 RUNX3 HLTF SLC37A1 FAM43A MAP7D3 MAPK14 BEX1 RPL7 MAPK8 NTMT1 PMEPA1 GALNT3 POLQ NUP153 SAMD9L RNF144B GAB2 LSP1 KANSL1 BRK1 PLXNC1 RGS18 CYTL1 CD164 TTLL7 HOXA6 ATP2C1 ID3 PTPN22 EVI2A EREG COX14 EXD2 EMSY DUSP8 SVOPL MAGED2 CORO1C MYH9 GYPC LAS1L LST1 SECISBP2 SNED1 ANGPT1 TEX10 PLS3 RBMX CPEB2 LARS1 FHOD1 TYROBP MCM5 CD99 SPNS3 FAM169A EPB41 SNX9 DCXR CDADC1 DYTN NCOA3 UBE2E3 NDFIP2 SPCS2 C1QTNF4 SUMF1 TCEA2 THUMPD1 CD58 GCC2 MCRIP1 GPR183 GAPDH CTDSPL ALDH1A1 NRG4 SSBP3 DNAJC10 SUCLG1 C14orf39 MYO5C ANKRD18A ARAP2 PRKD2 OCIAD2 ZNF519 ABLIM1 BEX3 ARL17B ACAP1 TNFAIP8 SLC18A2 NEK1 HAUS6 LRCH1 CSNK1G1 CARD19 RTRAF PPM1L NDUFB10 INAFM2 ANP32B MEIS2 PLEKHG2 PDE3B PARP1 CDK4 ADNP2 PLOD2 AVP EIF3J KLHDC2 CD7 C3orf80 GIMAP2 ERAP2 GOLPH3 AKR1C3 DEK DNAJC21 C18orf21 DCTN2 IRF9 UTRN SSRP1 ITGA5 CCDC85B SPARC SNRPD3 FAM117B ICA1 BUB1B PTBP2 MLH1 ADNP ANKRD11 NBEA EXO1 COX15 PIP5K1B SLC27A5 ELANE ACAT1 LSM7 RNF10 HMGN4 CDCA5 NREP CDYL TRAF4 MEST NDUFAF3 ERG ECI1 LACTB PPDPF PPIH LDHB TPM1 IFITM2 IPO11 TRIM2 INTS6L ATF3 ARPP19 AMBRA1 LGALS3BP MT-CO2 NDUFB6 TIFA KDELR1 CCL28 SERPINB1 AKR1A1 RBMS1 CPED1 ALG3 BIN1 NEURL1B ZFP36L1 ROBO3 RFX5 STK10 TACC3 CALHM6 WDR54 CMPK2 TUBA1A SFPQ MBOAT1 ETV6 EPGN PALS1 NRIP1 CDK2AP1 PRKCH ILRUN MED14 TLN1 GBP5 PI4KA VCL SELL RFTN1 RTN4 PPP3CA AGBL3 RIMKLB DST PEA15 HSPB1 NFIA RBM39 MRPL27 FXR1 C12orf57 YPEL3 FXYD5 DARS1 ACRBP POLDIP2 CCNI LAPTM4B RAVER2 ULK4 RUVBL1 FSCN1 FAM217A USP3 APOL3 MIB2 ELMO1 MLLT3 UBE4B CEP85L C1orf21 MIA2 STXBP5L RNASE2 LAMTOR1 PRTN3 USP34 MYO18A BAG2 GRK5 KMT5B HP DRAP1 PPT1 CLEC2B PPBP TRMT112 MT-CO3 GAS7 FKBP1A LEMD2 GSTO1 MSH2 MCTP2 RAB38 UBE2L6 SPOCK3 TNS3 ZNF292 TESPA1 MAPKBP1 UBXN1 HNRNPA3 SOD2 SDC4 TMSB4Y TMEM59 ESD SIPA1 LYL1 DENND11 A2M PRDX1 TLK2 DIPK1B S1PR4 ICAM4 STOM NDUFA12 MAP4K4 RBBP7 ARLN TUBA4A BANF1 FAM171A1 ATP6V0A2 JMJD1C TMEM256 HEBP2 IARS2 IGLL1 HGF SPTAN1 ATP5PD PCED1B FAM110A EFR3A IFI6 RBX1 CTSA RAD51B GLIS3 STAR RGS10 CTR9 LEMD3 PUM2 PLEKHA5 POLR3GL PTMS C1orf54 BTN2A1 RUFY3 CENPU SKA2 ALDH2 UNG IER3 ITPR1 MCM10 RFC2 MMRN1 USP9Y PEAK1 PHB1 GPC5 NF1 CERK L3MBTL4 DYNLT5 PCLAF ARHGAP31 GCAT NKAIN2 F13A1 DIAPH3 HLA-DOA GBP3 TM4SF1 ZNF804B DCAF11 ZNF654 CYTH1 PSMB5 FAH ZNF3 JAK3 CASP2 ZFHX3 HIKESHI DZIP1 FARSB NPR3 PEX3 MOB1A GNAI1 ATP5PB SH2D3C BIN3 COL24A1 TMC8 SGPP1 SLA ABTB3 KAT6A HMGA2 YES1 ADCY2 NFKBID NOC3L HLA-F SMAD7 CDK6 SRP14 PPP1R9A POC5 METTL5 UBE3A XAB2 XRCC2 JUNB PCDH9 LCP2 ZNF451 EGFL7 JAKMIP2 NDFIP1 AP2A2 HSF2 ATAT1 RPGR PURA CASP8AP2 NT5M NECTIN2 SOD1 FNBP1L JAK2 DOCK1 HEBP1 PCNA ATF2 RBM25 HES1 PIK3R3 WTAP DPYD FUBP1 METAP1D CPPED1 MAGI2 PPP1R18 NFKBIE PAICS TRPS1 RAB11FIP1 JARID2 SP110 TRIM38 DOCK10 USP37 EPSTI1 IRF1 TRA2A SIRAL2 FANCI MRPL16 DAPP1 RPS27L LPP AP2M1 STMN3 TSTD1 MRPL11 CYP7B1 RNF144A SHLD2 UGCG FZD6 SLC30A7 POU2F1 DDB2 ARID5A CLTB HDDC2 CAPZA1 CCDC90B ZNRF1 YRDC ATP5MJ SLC8A3 AHRR HLA-E MARCHF3 NSMCE4A XPC VWDE PTP4A3 EBPL IGF1R MALT1 RAC2 HERC1 UBE2E1 STAT2 DUT XAF1 ABO TSPAN2 RIPK1 SUSD6 TMEM106C PDCL SLC38A1 DEPTOR TRIM69 MRE11 ADAM22 GLIPR1 RAB27B INSIG1 CTSH MTBP TMEM163 IFITM3 IRX5 MAP1LC3B CHD7 METTL21A ANKRD28 FKBP11 SETBP1 GPSM2 LAX1 CCDC122 HEMGN MYL12B TCP11L1 BFAR TIGAR TM6SF1 SKI DDX21 NUDCD2 SAMD4A BRIP1 SAV1 SLCO5A1 TSC22D2 EXT1 DSC2 ZMYM3 CNTLN MGLL SPRY1 B2M ARC PPM1H SERPINE2 STAG1 NFYA PICALM H2AC25 RSU1 C12orf75 ITM2B LAMA2 TPD52 FHIT TASP1 LARP4B ZFAND6 NUDT8 ZC3H14 CAPS2 LHFPL5 CNTNAP2 MAP7 CDC42BPA CALN1 CCDC171 ID1 REX1BD BACH2 HIP1 ARHGEF3 TNIP1 EIF4A2 NSL1 MAD2L1 SYT1 SCCPDH MYEF2 NDUFV1 STMN1 TNFRSF12A ZBTB8A RGS1 FAM162A KCTD9 CD300A SERPINE1 UBE2Q2 GNL1 GNG2 TUBB ACAT2 AFF3 ACSM3 HFM1 REV3L TMEM87B ELL2 BATF LZIC NXT1 ATP6V1A ADGRG6 HLA-DMA TOX MTF2 FBXO31 DBN1 FBL AGO2 SFMBT2 STX16 PLA2G4A SPIRE1 BTG2 PHACTR1 TMEM217 LBR UROD RCSD1 KIT PKD2 POLG PLXDC2 SSB KLRG1 RASA3 PBRM1 CASP8 CASP10 WASL ELN ZBTB20 ZFP90 PRDX3 STAT1 TIMP3 TRIM5 EIF4EBP3 SLC7A6 KIF3B NFATC2 KIAA1143 CMBL FBN2 PHYH DACH1 ANXA5 WAS HLA-DQB1 TUBB2A AFF4 SPAG1 DGUOK RPS20 CYRIB RYR3 PROM1 ARHGEF12 CFAP68 DCTN6 MRPS10 SYNJ2 NTPCR MBNL2 MRPS21 CCND3 BMAL2 CCNB1IP1 TTC9C E2F3 IQGAP2 CSTPP1 PBX1 COA8 SYNCRIP DUSP10 IL1B CALCRL NOL8 CLIC2 PPP1CB SNRPA PRIM1 MND1 PPIP5K2 CLCC1 LEPR AKR7A2 HOXA10 CPSF6 ANAPC16 PTGS2 COTL1 UPF3B METTL17 C9orf43 GSS ELAPOR2 VAV3 ARMCX3 EZR PRR14 JUND MYCT1 ABHD16A TBCEL MCMBP KIF23 ASAH1 UBR7 ETFDH ARHGAP9 ALPK1 CLCN3 UIMC1 TMEM238 ADAMTS6 PRKN DSE ANKRD33B TAP1 RASAL2 AHR DTNB HNRNPA1 ZKSCAN8 USP32 GATAD1 C17orf67 PTPRE PPIL3 STAT4 STBD1 CEBPD IGF2BP2 TNFAIP3 GNAS SH3RF1 EIF3H FBXO4 JAGN1 SMC2 CFAP97 BRD2 NLRP3 DNAJC1 NCKAP5L ASPM ARL2 HADH NIPBL WBP1 AGTPBP1 TAF1B PSMB10 SERPING1 CEP68 AIF1 GABARAPL2 SMARCA2 LTBP1 CCDC28B LYRM4 SULT1C4 SAMSN1 IFITM1 CALCOCO2 LYN RCBTB2 PUM1 CNOT10 PPP1R12A PLCL2 TMEM138 DNMT1 PSMA6 MPP1 TPRKB PPP1R35 GBP1 SIL1 QRSL1 TCP1 HACD1 ADAM17 SC5D SLC35G2 FOXN3 ESCO2 ZFAND3 RESF1 ANKUB1 SCFD1 NCOA7 SYTL3 VAPA KDM1B GALNT7 CCNG1 SEC11C MTMR3 CREB5 PDS5A SRSF8 GATAD2A ABCD3 ZFYVE27 PLCB1 SPATA2L COMMD4 TRPC1 NME7 DHRS4 NLK FHL2 CD74 SMIM24 HLF ZEB1 GPC6 MACROH2A1 SLC50A1 MS4A7 KIAA0232 PPFIBP1 IL33R ACVR2A PON2 ARHGDIB CYB561 STIL SH3BGRL TP53BP2 GCSH ATRNL1 UBR2 STAU1 DDIT4 HINT3 STARD9 RASA4 ZMAT2 SRM ARHGAP18 MED12L FMNL3 GCSAML DROSHA RALGDS MAP9 MNAT1 PBDC1 NKAPD1 CD34 OSBPL8 ARHGAP5 PSMA1 GATA3 FLT1 HPF1 PDGFA FHL1 WDR91 CCND2 TRRAP CENPH FOXP2 ACTL6A KHDRBS3 TMTC2 BTD KMT2C COPS2 RUNX1 MACF1 RSAD2 LY75 CFLAR PRP4K BCL3 SLC35B1 SRI AKT3 PYGL CPT1A CSTF3 BEX2 PRKG1 AKAP7 COX7C TRIT1 ASPSCR1 GCLC PLSCR4 ARPC5 SENP5 MYL6B AKNAD1 PGD HIVEP3 CA2 DPPA4 OSBPL1A RCAN3 MCM3 STAB1 PIK3IP1 MYLIP DYRK3 MYCBP2 CCT4 FNIP2 CD48 MGMT HELZ CCM2 ZDHHC15 ECH1 MAP4 NDUFB5 HOXA5 TMEM87A SESN1 ATP2B4 DAD1 MT-CO1 SMIM15 SLC44A1 SVIP SLC12A6 DPYSL3 PARP9 SNTB1 MAP3K5 ARL4C GIMAP7 TRHDE SKIL CRACD CCT3 CCDC12 ZNF521 MRC2 CYYR1 MRPL51 PNN MAML2 ATP9A MEF2A NRGN GCHFR RUNX2 MARCHF6 NFKBIZ PIWIL4 ITPR2 PGAP1 POLR2I PAWR RFLNB ZNF385D UBAP1 SCRN1 HLA-C CCT8 EVA1C RING1 MTHFD1 IMPDH2 IDH2 CDC42 NOP53 FIS1 LDHA HMGN5 IDS APH1B GRAMD1B HSPD1 MICU2 TCF4 PSMC5 LANCL2 GNA12 SCML4 DNAJB6 MTMR8 LINGO2 ZNF644 LKAAEAR1 KIFAP3 DYRK4 GBP4 SERTAD1 ICOS CARMIL1 ACSM1 MLF1 EMCN SAMD1 WDFY1 PTK2 GBE1 HTATSF1 BBC3 KCNH8 CAMK1D KIF13A ICAM3 CASD1 LPIN2 DFFA MYO1B ZNF490 SHF MGAT4A TRIP12 FAM111A FAM124B PSMB8 IFIT5 PRKCB PDE6D FN3KRP RIPOR3 WDFY2 DNMBP FGD5 YTHDC1 MECOM SUMO2 MACC1 ELF2 SRPK1 BMP2K FIRRM CKS1B CHST12 HELB MEF2C ZNF791 CDC5L IPPK RAB37 GABARAPL1 SPRED2 CSPP1 SMC3 TCOF1 HMGN2 CRADD WAPL MAPRE2 MUTYH CFD SERTAD2 IFIH1 PSMB9 AR TMEM140 MAPK1IP1L PRTFDC1 NPM1 MRTFA IGF2BP3 OPTN PGM5 MPIG6B LSM5 TM9SF3 DDX3X IRGQ NIPSNAP1 PSME2 REXO2 C6orf62 QRICH1 NFKBIA NEDD4 ABI1 HOXA3 PSIP1 NOS1AP C21orf58 SET ST6GALNAC3 PEPD FCER1A CUL3 CAVIN2 RAMP1 ELK3 CLDN10 BSPRY SLC1A4 CD52 CCDC152 IFTAP SLFN13 MRPL19 SPC25 PDE4B SELENOW SLC7A2 LEPROT CDC42EP3 NCKAP1 IFI44 IFI44L MARK4 AFDN HLA-B PRKCI NT5DC1 PPP1R10 ABCE1 LAT2 HOPX UQCRH CSGALNACT2 ECSIT MTURN RB1 HYI SENP6 IL18 PAM SWAP70 KDM2A H2AC6 APEX1 VAMP5 SPNS2 ZBTB10 NUP37 MFSD12 IL6ST FRA10AC1 ZNF254 RANBP17 DCP1A PHF20 XPA CACNB2 RANBP9 VASH1 PA2G4 ENAH PGRMC1 MRPL37 MAST4 AKAP19 SYPL1 TMEM230 PXMP2 GPM6B SERPINB6 CMTM3 SLC44A2 TMEM258 PRKACB BZW1 PIGK DNPH1 GMPR BTBD9 HLA-DRB1 MARVELD1 BIRC5 PHB2 STK32B NLGN1 OSBPL9 PHC3 CST3 NPM3 SRGN CDH4 INTS8 GTF3C6 RAD50 ZFP36L2 IFIT3 SNRPN CD2AP LRBA F2R MRPS6 PHLDB2 ARHGAP6 PTPN7 AMOTL1 ASB3 ST6GAL1 MRPL43 RRP12

Column: 41588_2024_1999_MOESM4_ESM.xlsx-Suppl_Table_5-D1922_all-Unnamed_3
Genes (157): FOXP2 ETAA1 H2BC18 TPMT MPPED2 PRPF6 SP140 WDFY4 QPRT GCSAM PPP1R12C CBFA2T3 CCDC69 MS4A7 SIRPA RPS21 ZDHHC2 KCNK6 CD163 RFPL4A AHCY H2BC21 ICAM3 ZSCAN18 KLF12 ATP6V0E1 S100A4 LRRTM4 IDH3B TCF25 THUMPD1 PLD3 LDHB CFL2 CADM2 APOC2 RNF24 CHSY3 NDE1 CLEC4E ZNF155 THBS1 CHST7 NPM1 RNF166 HSH2D H3C13 ASXL1 DNM3 H2AC13 CEBPB ABCA6 TGFB1 PLS3 SPRY2 ABRAXAS2 VPS13A NAE1 B4GALT5 RTN3 SLC18B1 YWHAB TSNARE1 SIGLEC6 TUT7 CYBB PSMA7 HM13 FPR1 SERPINB1 P2RY10 SLC11A1 CRACD LY75 GLG1 ANK3 SMIM26 ITGAX CATSPERG H3C10 DNASE1L3 NMRAL1 S100A9 ZNF254 RUBCNL SS18L1 EIF2S2 DSTN ZFP69B NKRF MOB3A CLNK NAALADL2 MCTP1 CCSER1 TNRC18 EPHB6 COTL1 SERPINI2 WWP2 CD52 CPVL UBE2V1 TBCE LYZ H2BC17 TGM5 EGLN3 DBNDD2 FUS CLEC9A KCND3 FTCDNL1 SOD2 HS3ST4 GSTM3 TKT ROMO1 KRABD2 RAB5IF ARHGAP20 TPD52L2 DYNLRB2 RNPS1 CAST PTPRD DNAJC12 ERGIC3 SLC25A20 IL1R2 PRPS2 SPN NEGR1 C19orf38 RIPOR2 PRELID3B EVL TOP1 CMTM1 ADAMTS2 H2AC11 RIN2 TMEM156 ATP5F1E ZNF737 IL4I1 TAF5 GABARAPL2 SDC4 SNX2 ZNF717 ALDH16A1 CENPT C1QB H3C12 RASSF2 NPIPB5

Column: 41588_2024_1999_MOESM4_ESM.xlsx-Suppl_Table_5-CK282_all-Unnamed_3
Genes (778): HIF1A AKR1B1 PIP5K1B RIC1 SDCBP SLC29A1 LSM1 RSL1D1 SET CDC5L HTR1F CHRDL1 ALDH1B1 EDF1 CD40LG ADISSP DERL1 PANK2 MPZL2 ESAM CHMP4B RPS21 IDH3B ISG15 IMPDH2 IGFBP2 DNAJC12 FAM171A1 APLP2 SOX12 NBN DOCK8 ST3GAL1 HLA-DPA1 PDGFA HLA-DRA HOOK1 NUDT8 THOC5 RGS18 MAPRE1 PRPS2 B2M DYNLRB1 ATAD5 SLA2 CD74 NSA2 PIGU RNF114 C1RL RXFP1 EEA1 CD69 DCAF13 VAMP8 NSMCE1 BRF2 UBE2V1 ZNF98 TOPORS CLEC9A KLF9 AFF3 IMPDH1 TMX4 DNAJC1 CAVIN2 BEX1 STMN3 CDK5RAP3 PIK3R1 THY1 TRPC4AP BTG2 ATP5IF1 XIRP2 SHB TNFSF13 COX6C NUCB2 MDK NASP ST6GAL1 C12orf75 RNASE3 IGFBP4 RPL7A ANXA2 HLA-DPB1 CNPY2 RBM38 YWHAZ PSIP1 DLK1 BLTP2 PRKG2 IFT74 DSN1 CA8 PSMB8 NOL4L ATP5PO P2RY8 H2AZ1 HBD SNRPB PTDSS1 FAM107B MRPL15 MTSS1 LAPTM5 LTB4R KAT8 SRSF7 FCGR2A PFN1 PBX1 SULT1A1 RABEP1 CHD3 DLGAP2 PTAR1 SLC25A29 SMIM24 PAXBP1 C1QBP CNTLN ISG20 POLB CA2 KLRG1 CERS5 STX8 GIMAP4 RPS15A GALK2 COX7C PAWR DENND4C SESTD1 ANXA6 CA1 CACNB2 C12orf57 ST3GAL6 IGF2BP2 HIGD2A UBAC1 SPAG7 TSPAN7 PLAC8 MRPL14 CCDC59 CLTA ZNF804A CD44 NANS FCMR TRIM47 TXN TIAM1 SQLE PXMP4 TRPS1 CRABP1 CIAO3 CD9 SCAND1 CRACR2B TOMM5 CDK5RAP1 GP1BB CFI COX14 IMPA1 SACK1A CDKN1C TP53I13 PAFAH1B1 TCEAL3 H2AC17 CRADD CALCOCO2 PSMB10 NCOA6 SRSF6 HCST IFI30 RPS20 PLPBP ARHGAP4 RHEX RTL8B PHACTR4 SPN ICAM4 CLU ATP6V0E1 PLK2 GRINA ANXA5 AK1 DHRS4 PCLAF TNNI2 SRCAP PFDN6 ME1 CENPK TUBA1B NDRG3 PRKAG1 CD81 TUBA4A ATXN7L3B BCL2L1 DTD1 DPP10 SEPTIN1 TNFSF11 MRPS26 PIM1 GINS2 CDS2 OLFM3 C21orf91 DLGAP4 VAT1 RPL8 TRAPPC1 BAG1 PLXDC2 GRHPR SERPINE2 PTPN6 RAD21 RPL13 BIRC3 NAP1L1 EEF1D NRXN2 RPLP2 FNTA EMP3 UBE2R2 RPL26 RBIS ENPP4 SNRPF ALDH1A1 RANGRF SREK1 PXMP2 POLR2K PMAIP1 FYB1 OARD1 MAP3K13 PBX3 ATP1B1 GABARAP CST7 GLOD4 HNRNPAB EIF3E PREX2 TARBP1 SMU1 EFR3A MRPL51 HM13 ELOC ASAP1 LYZ NAA38 KNOP1 MIS18A NSRP1 CPQ CTDNEP1 IGLL1 ACSM3 PHF20L1 IFITM3 LTB SYNGR1 PRKDC IL7R CANX RPL35 BACE2 TMEM97 GNAQ RPLP1 TCEA1 IFI44L GLUL HOXB6 BMERB1 RPL11 ARHGAP5 LGALS3BP KIF2A TPD52L2 LYPLA1 ESF1 HLA-DRB1 SMIM15 LRATD2 NHP2 ROMO1 TAF15 HSBP1L1 RMI2 EIF4A1 NOC4L COL14A1 BACH1 PHKB POLD3 GATM COQ7 LPXN ELP5 IFITM1 UBE2E3 BACC1 CCDC50 SPNS3 MLF2 EVI2B RPL7L1 RNASEK ZFAND5 S100A16 CIMAP1B DMKN SQSTM1 CENPB SH3BGRL MACROD1 HSBP1 COQ4 UROD COPS5 EVI2A LPAR6 FGFR1OP2 RRS1 TCEAL5 TM4SF1 SHARPIN WWC2 ATP5MC1 CFAP68 TMBIM6 TBC1D15 TGIF2 GPR183 VPS28 TOMM6 PRR14 STK17B CD79A SLC66A2 ANKRA2 CNPY3 FLOT1 MPDU1 BDP1 EIF2AK2 DMAC1 LYN PTTG1IP LACTB2 NPR3 SMARCA2 MRRF ITGAE XRN2 ID1 RPS10 UQCRB EMC6 KGD4 LILRB2 BACE1 TRMT10B CTHRC1 TCEAL8 DEK MTERF3 IFI6 NFKBIA TBCA CFDP1 CPNE1 PSMF1 DYNC2I2 MIS12 C9orf78 VAMP2 EIF6 SNRPB2 TMEM107 TAF2 PUF60 UBAP2 TMED9 RPL30 MED12L NUFIP2 RPL18A INPP5J PPP1R3F SOD1 RAC3 NFKBIZ UBR5 ANPEP DNAJB1 NPM1 AZU1 ZAP70 RPS4X BANK1 GSS TTYH1 TCF25 PRTN3 SELENOP GSDMD CFAP36 FBXL13 ATP5F1B PHGDH EIF3H COX4I1 RACK1 ATP6V0E2 MAP4K5 RALY FOCAD SMIM10 STXBP6 MYLK2 NDUFAF2 CD99 FHL2 UBE2N S100A10 NOP56 SRRM2 ARRDC3 PEX39 TSR1 SLC25A6 RBM12 RGS1 ACSS2 ZDHHC21 AARS1 CD24 EIF2S2 TZMP1 LIMA1 NFS1 CRYZL1 CLEC2B SREK1IP1 NACA PLIN2 CD68 UHRF2 HDGFL3 SLFN11 HMGN5 MMP24OS CLGN PPT1 AAR2 SEPTIN6 SIGIRR TBCC PRIM1 CRLS1 ZNF521 LILRA1 TCEAL7 TAPBP GSTO2 COMTD1 UQCRC2 DUT RAN SVIL C1orf162 GBP1 JUN PCMTD2 CHCHD7 BTF3 AHCY TPM2 SMIM3 PABPC1 CENPH TLN1 SLC52A2 ERI2 LEPROTL1 ZCCHC7 MT-CO1 APRT PTBP3 MRPL13 RNH1 RMND5B AP1S1 RALGPS2 RPP25 PTP4A3 RPS15 BEX3 GCNT2 ASXL1 RNF130 LY86 RAB38 TMEM121 HLA-DQA1 VCP CRHBP RPL22L1 CLEC12A CFH NDUFB6 SLC8A1 ODC1 CAT SLFN13 CYC1 BAALC CEP250 BLVRB JAML RPAIN RPL14 NPDC1 SLF1 PHB1 CHRAC1 ERLIN2 SRGN AZIN1 TC2N CYB5D2 SRSF10 KATNB1 ATP6V0C TPM1 ZNF93 TCF4 RPS2 CYYR1 NMNAT3 HLA-DRB5 CCT8 FCGR1A EIF5AL1 ERICH1 CD70 PTPRA BOP1 MAF1 SLC25A5 MFAP2 FCGRT S100A11 SERINC3 N4BP2L1 EPB41L2 GSN CCND3 CBX1 PRXL2B ACAP1 NFIA GCSAM TUBB6 RPS23 ABHD17B NUDC NDUFB9 SGK1 BCL7C RBM39 RCL1 HLA-DMA MEA1 CEBPA SCN9A LAPTM4B ITM2A MRPL2 ITCH GTF2A2 CHD1 AGO2 UMODL1 HLA-B MAPKAPK3 NET1 ZHX1 TLE4 ATF7IP2 SHTN1 CD3D NDUFB10 MACROH2A2 GTSF1 DDX27 HLA-DMB MRPS28 GALNT2 TENT5A PRMT1 CYRIB WDR49 NR4A2 EIF5A PCDH9 SON COMMD7 CPSF1 RPTOR C4orf33 ITFG2 MPO HLA-C C9orf72 ETHE1 TPI1 AVP NSMCE2 ETS1 ORC6 MT-CO3 NUDT11 TRAM1 RBCK1 PPDPF PLAG1 ANKRD28 RAB5IF KANSL1L FCGR2B HOOK3 PLEKHF2 GPI PDE10A EPPK1 PUM3 DNAJA1 GLIPR1 ACE MDH2 CFAP298 ZNF706 XAF1 DDIT4 CHMP5 PLPPR3 NECTIN2 AK6 UBE2V2 SSBP2 RCBTB2 SPI1 NPW DHFR CSTA ERG LAMP5 RTL8C ERGIC3 MTDH UQCC1 VIM ATP6V1C1 IL1RAP EDEM2 STOML2 HSPA8 ATP6V1H PTGES3 POMC CEBPB PROM1 HLA-DQA2 RNF167 SPAG6 CALD1 UBAP1 OXR1 NEFH TMEM256 NME2 ANXA1 RPL31 RUFY1 PDE4B RPS18 DNMT3B RPL12 SLITRK4 PPIP5K2 CLIP3 RAB2A SOCS2 NECAB3 ATP8B4 FAM216A LTC4S OGFOD2 UBE2W RANBP6 SLC18A2 CALCRL HLA-A SMKR1 MAN1A1 PSMB9 DACH1 CCDC42 PRSS57 NKX2-3 PRELID1 PLEK SARAF MLLT3 NAP1L3 WDFY1 RNASE2 GPS2 PRKCH FOS PDCD5 MRPS24 BEX2 TIMP2 CIBAR1 IFNAR2 PHF20 GAPDH GIPC2 IRS2 SVIP RPS5 EID1 H2BC5 TALDO1 PALM2AKAP2 YWHAE DCTPP1 IRF7 SPATS2 HSH2D MBOAT2 CTSG YBX3 WASHC5 RPS6 HSP90AB1 THRB GPAA1 POGLUT2

Column: 41588_2024_1999_MOESM4_ESM.xlsx-Suppl_Table_5-CK349_all-Unnamed_3
Genes (1169): PSMD14 RPL7 BAALC TMED5 PCNA NFIA NUP98 DENND5A CXCL2 C11orf58 HDHD2 TK1 COA3 ESAM MED17 DAPK1 TNF HSP90B1 RAD21 TPT1 HSP90AA1 NRDE2 ACTL6A CEBPA AKR1A1 KLHL23 SKIC8 CD151 RXYLT1 ALDH1A1 CAPN11 VPS11 ACAA2 CHEK1 PANK2 DCAF7 MANF PAICS TNFRSF4 MDH1 PECAM1 SERINC5 NAA30 DUSP1 TIMM10B WT1 SPINK1 HS2ST1 SPPL2A CPNE2 ANP32B VCP TIMM17A RSU1 SNRNP25 GGCT IGLL1 ARL3 EIF4G2 HMGA2 PBX3 CCDC124 UROS DTD1 ATG4B SMARCD1 PAN3 REXO2 JUNB CASP4 HYOU1 FERMT3 SEM1 TSPAN13 PTS GYG1 ITGB1BP1 ADM IGF2BP2 MTMR2 SART3 SPNS3 BIVM PPIB DUT PSMD2 KLC1 USP1 MAD2L2 GOLGA8A EIF3E TRIM5 TFG CEP295 LIMA1 IPO5 LAMTOR2 PBXIP1 PLAUR GNG10 MSN NDUFC2 DDX52 NTMT1 NDUFA10 HEMGN HELLS TMEM183A NFRKB IRF7 ZMYM5 DHTKD1 HNRNPD MTHFS RPL8 NLN TPST2 TMEM141 LTC4S APLP2 ARPC5L PLEKHA5 SUCLG2 TC2N MT-ND1 SLC35E3 DUS1L UBTD1 DNAJC15 JAGN1 TOLLIP DDX10 SMYD3 RBM17 MDK OSBPL10 SMARCA5 ANKRD13A GPX7 H2AX RBMS1 UBA5 PARK7 PIEZO2 NAP1L4 RPS20 PHACTR2 SFXN4 MLC1 CCDC107 GMPR MAN1A2 MIB2 RHOF DCPS UQCRB CTPS1 RNF168 SORT1 CAVIN1 FXYD6 LGALS1 PNPT1 WEE1 CCDC175 RPL4 HESX1 FANCL ADI1 OXCT1 HMGB1 SPRY2 AP2B1 CDC42BPB PRDM16 UMPS SLMAP STOML2 ATG3 NCOA7 QDPR CCDC167 STK17B ERGIC1 ETHE1 DHX29 KBTBD3 CDK2AP1 ATOX1 FZD6 FRG1 PCMTD1 JUN LRTM3 HMGA1 FEN1 CWF19L2 RPS4Y1 CMTM7 SKAP2 CKB DNAH14 ARCN1 HIKESHI TOMM22 RAP1B CALML4 TIE1 SYPL1 GSS GOSR2 EIF4E3 SNRPG CPXM1 STRBP BLMH CBX1 NFIX MCTP2 PTTG1 IARS1 NAT10 ERGIC3 ITSN2 POLR2H CAPRIN1 XPO1 DDHD1 RASSF7 NOLC1 EGFL7 ITGAX SELL SWAP70 REEP3 MGST1 NDUFAF3 FAM229B CD81 CMSS1 ARHGAP11A API5 MYCBP MAGOHB C11orf71 ATP2A3 TAF10 FAM169A RNF115 HOXA6 OGFRL1 CDCA7 DBNL CDS2 RNF26 RNF19A IER2 COPS5 DNAJA1 ST3GAL5 KPNB1 GMDS NUDT2 AK1 PRPF39 GMCL1 SLC25A22 ATP10A RPL23 UBE2J2 SELENOI MCL1 ZNHIT3 TMEM106C TMIGD2 DNAJB1 SVIP TPGS2 NASP CD82 TUSC2 EIF3F TNPO1 RB1CC1 CBL ENY2 TMEM126A SPOUT1 RPL30 MT-ND4L PAQR6 SLC39A3 PARVB DAAM1 OGFOD3 AUP1 GGT5 RAB1B SARAF NAT14 FKBP3 MLLT3 CYP51A1 USP5 MRPL40 MRPL9 RBM7 PDGFC MSANTD4 KIF20B CEP85L CLEC11A SACS SNRPA1 ATP5PB LSP1 TBK1 DAP3 SH3BGRL3 PGAP2 ZCCHC3 CHMP6 SDHA DCTPP1 INPP5F OPTN FAF1 GUK1 NDUFV1 ARIH1 TOR1A CYCS LRP10 CYB5A MMP28 PRMT3 PTPRM DCTD MRPL58 PSMD3 EIF3M ZNF830 CPNE3 TMEM9B SAE1 LIPA CINP C11orf21 UAP1 NPAT SESN1 EEF1AKMT1 PRKRA PLK2 TPR MKI67 SEC61B PDK1 AIG1 HMGB2 OXR1 DNMT1 PSMG1 HNRNPA3 HM13 CCNL1 BBX TIMMDC1 HSPE1 MTMR6 CLEC9A HUWE1 ANP32A DCUN1D5 EIF5A TUFM CLPB HSPA5 CD44 MYL12B TYMS FAR2 DUSP6 GOT1 CRIP1 YPEL5 PSPC1 TNFAIP2 RP9 ERI3 UBE2H CENPX CSE1L TM7SF3 PDIA6 LRRC59 SSB NPLOC4 S100A10 LTB FHL1 VPS13A FTH1 MDFI VPS28 SNF8 FAM76B COPS7A ST3GAL4 IGFBP2 ALKBH3 EI24 TSPAN32 NPEPL1 ZNF511 POLR2E DEPDC1B RPS16 TMEM123 TMEM41B PPM1F NHERF2 S100A11 PRDX2 PROSER2 TOP2A GTF2H1 FBXW2 SLC20A1 CALM2 CLEC14A DKC1 TXNRD2 TRPS1 MICAL1 EMP3 MTDH FOXRED1 PRKD2 PCLAF P3H4 MRC1 CLSPN ARL6IP4 FKBP11 PAG1 RPL27A PDXK SNAPC5 SERTAD2 GMNN HPGDS COMMD4 FAM107B CARD9 GGA1 VMP1 AHCTF1 TIMM8B SMC6 PHRF1 PTGR1 BCKDK FUCA2 NTPCR EIF2B2 CHORDC1 PGM2 PKM HLX TMX1 HBEGF PXMP2 MAF1 BEX3 MRPL52 RSF1 HACD3 EMILIN1 SWI5 ETAA1 LNX2 ACE DDAH2 CLPTM1L ANGPT1 DHX9 TTC17 DHFR ITGB1 NOP16 SGTA DYRK4 IPO7 NUDT5 FLT3 USP28 MXRA7 SLC27A3 CARS1 QRICH1 CBFB IRAG2 MTIF3 HTRA2 COX7B HMGB3 ABHD14A TMEM87B HSPH1 STRN4 DHX8 IFT25 STX16 TSPAN4 SBF2 CDK11B SNX19 SPOCK2 ZBTB44 SENP1 LPIN1 MTFR1L KMT2A MTG1 CEP152 PRELID1 GPRC5C DNAJC1 TSLIG1 PPP1R14A PSMA1 RXFP1 EEF1D IFT46 RPUSD4 SFPQ PPP2R1A SND1 LY6E MAML2 LAPTM4B OLFML2A PPFIA1 HLA-DMA G3BP2 MFAP2 NECTIN2 SMC4 NDUFB3 TIMP3 PNRC1 PTDSS2 GPRIN3 PSMC4 SOCS1 MRPL12 PCM1 SSRP1 IFT88 GTF3A MTHFD1 GTF3C5 COX6C IER5 TBCE DTYMK AP4S1 CCNG1 PARPBP FAM120A TMEM129 COMMD1 ERVK3-1 SLC37A4 TRIQK RPS13 RPLP2 NOL7 RC3H2 TCP1 VRK1 ATP11C VWA1 NOP10 NRIP1 RPE PSTPIP2 ATP5MG HERC4 RMND5B DPP3 MRPL3 MT-ATP6 SPTBN1 GTF2A2 TESC PNISR CENATAC ATP1B3 CHCHD10 NET1 BORCS7 POU2F1 RABGAP1 ACAT1 EIF5 SRP54 ARL8B BANK1 TAF15 PPP2R5C SIGMAR1 IFT57 NUCLEOLIN GP1BB FAM124B SH3BP5 MAP3K20 EGR1 PPP1CC TXNIP CTR9 HAUS5 TCEA1 MT-ND3 NCR2 FKBP1A APAF1 AURKAIP1 MEF2C RBFOX2 TUBA1C MAPRE1 WNK1 NSD3 SRP68 CISD2 HSPA9 CRYGD RAPGEF2 DDX6 ID1 MED30 ROMO1 POMC HMG20A CDKN2C HRAS PARP1 CASP1 PTMA TXNDC5 CCDC28B TAOK3 VNN1 LDHA MYL6B UBE2J1 DPAGT1 CSK ALDH2 YES1 PSMD6 CFAP68 SRRM1 WDR18 NDUFS3 EIF3H KPTN STARD7 ASPM PRDM8 ZMYM2 ADD3 FYTTD1 BAHCC1 KTN1 METTL9 GALNT7 THOC6 HOXB7 RASAL2 SMIM19 ZW10 COPS9 CEP164 NSD2 GPAT3 UBE2N BIRC2 COMMD6 PPFIBP1 H1-10 ATAD2 MRPL11 PNKD LRBA AKR7A2 OSGEP SAT1 ALDH16A1 SIRAL1 RNF2 TACSTD2 ATP5MJ IFI27L1 GATB DLG1 SLC2A3 S100A16 SLC43A3 ZBED5 CCDC34 CEP57 ACTR1B BAX ACTR1A NUDT22 UIMC1 LAMC1 PRKDC C12orf75 PSMA5 PTPRC CD59 LRRC58 SERBP1 H2AC20 DIAPH1 IGFBP4 RRBP1 GTF2H5 HSPA1A ZFP36 BUD13 PRDM2 RRP7A RBIS MRPL15 NAV1 GMPS RFLNB TPRKB CRYL1 VPS37A AAK1 SELENOH EIF2S1 CACYBP SPAG17 TMEM163 NOL12 FDX1 NDUFV2 NOG NTHL1 COPB1 NDUFA8 STT3B ATP10D PPP6C CD37 RPL36A MICU2 IFT54 PPP1R10 LDHB USP12 GNPNAT1 POGLUT2 ZC3H12C NDUFS8 CTDSPL TRIB3 LYRM4 BTG2 RPUSD3 AASDHPPT BCAT1 TMEM25 FOS NAA50 SPIN4 MYDGF RAB7B NEGR1 SRP14 PPP1R7 KCNQ1 GNS PRSS57 QPRT NELFB TXNDC17 DPM2 RRM1 BOLA3 EML4 UBE2D1 CUL5 TMEM273 ZEB1 CD3D CCDC82 AIFM1 JUND MRPL35 MIB1 FCGRT RBM8A TFDP1 SNX10 HSPD1 NEDD4 SFXN1 FOXC1 MAPK12 FAF2 TACC1 PDHX TMEM237 DIS3 KLHL42 DPP8 EPB41L2 TPM3 RPS19BP1 TXNDC9 MRPL17 JRKL SPINT2 ETS1 DDX1 GSTM5 STAP1 MCM4 CTSC DR1 C3orf80 CGAS BKGD CRIM1 BEX1 C1orf122 RABEP1 PRKCH MOB2 RPL26L1 SUSD3 ZPR1 DDX39B PABPC1 FBXO3 AKAP7 VCF2 HEXA MT-CO2 MACROD1 SLC29A1 TUBB6 GSN RNF6 MAD2L1 PSMB5 TATDN1 S100A6 SKAP1 VPS25 AKIP1 LGALS3BP PPP1R15A MAPKAPK3 PDLIM1 PGR PIDD1 PHF10 ILK CENPW GFI1 ECSIT NT5C3A PDHB FAR1 CARD16 TYW3 ARHGAP22 PREX2 GLOD4 TALDO1 MTHFD1L HNRNPU UBE4A RUVBL1 ECI2 RPS25 CEBPB ARPC4 TSSC4 ATM TRAPPC4 NKAPD1 RHOB SH3BP1 SYMPK ZDHHC3 PIM1 LIMS1 CACNB4 SIK3 SMAD1 ISOC2 NUSAP1 RPL21 SRSF11 DDT CHMP2A RAB2A SDHD MT-ND2 PPM1G HNRNPAB SPNS1 RAB31 CCT5 TRAP1 HTRA3 KLF10 ASAP2 TSC22D2 TMEM35B RTL8C APIP DUSP22 PSMC3 PTMS ZDHHC20 MT-ND5 PSMB9 EAF2 DBF4 GLRX5 TMED10 SKA2 MRPL57 RIPK2 HDAC9 SRM MPZL3 TRIOBP CTHRC1 GATD1 CD79B UTP14A CCDC137 UNC50 STIM2 GFM1 COX17 ZNF281 TAMALIN PRKD3 EED DPPA4 HIPK3 RHOG AGPAT5 RNASEH1 SLC38A1 RDX SF3A3 COA4 MRPL23 PDIA3 PIK3C2A VIM HPRT1 CCSER2 SLX9 RPL27 CREBZF TMEM126B PCCB PSMB3 ARFIP2 CPAP SLC35F2 UQCR11 STAB1 LMAN1 TEX30 DNAJC3 TIMM50 MCM3 ADK EWSR1 TOMM40 EXT2 UROD MRPL37 PAFAH1B2 CTSD STRN SOCS3 COPS4 COX15 BACE1 MTIF2 AGTRAP DLAT CD47 GNA12 NICOL1 FAH PDAP1 PHACTR1 CXCL8 NUP58 MT-ND4 MLST8 RNF141 CBX3 GCHFR NUDT16L1 CTSW UBA6 EHD4 GNG11 XPO4 ACCS PSMG3 H2AC25 ACY1 PUS3 FLNB RNF214 AP2A2 NANS FCER1G CTSA RCN1 KLF6 TIMM21 AGGF1 PEPD TPI1 RBM38 SLIRP CALM1 CYP2S1 RHOBTB3 STIM1 ARFGEF1 EMB TBC1D1 PARP10 SLC25A3 G6PC3 SLC36A4 PCSK7 CHCHD5 TLN1 POLR1D NDUFB1 IGFBP7 CDKN1C TRIM38 COPS8 SPATA13 FAM241A POLR2L MRPL21 PGLS WASHC3 BAG2 TCF12 MTSS1 HSPA1B CYTL1 PSMA7 PARP8 TRIM22 S100A4 SPTY2D1 PPP2R1B CD300A IRX3 RAE1 GBP5 CCND1 SHC1 NME1 TAP2 ATP5F1A PLCB2 PRDX4 ZWINT DPH7 GNAI1 SAP18 CCT3 USP47 CHID1 MAD1L1 CMTM6 STT3A PTRHD1 NAA10 SSR3 TAF1D CYRIB NCAPD3 SCN9A CD109 DMAC1 KIF9 PNPLA2 ODC1 CHPT1 SNRPF ABI2 PRDX1 PTPA ZNF195 RPIA STOM YWHAZ STING1 OAF TCF4 DNAJC10 RRP8 CASD1 B3GNT2 PPP2R2A TCAF1 TMEM38B ERICH1 UBC DOCK1 CENPF UBE2Q1 TP53I11 RFTN1 P4HB TOMM70 TUBA4A KAT6A SORL1 IFITM1 CD69 ITGB3BP ARHGAP32 IMMP1L HNRNPA2B1 DEAF1 AMPD2 OTULINL NOL9 CDK8 KCTD9 SRPRA CD164 AHCYL1 TPP1 SRSF9 FLOT1 SS18 CAPZB
